Paper: PMC7549780
Gene lists read by software from the paper's tables and supplementary files (Rummagene). Names were converted to human gene symbols, whatever the organism studied; row order is not kept.

Column: pone.0240183.s003.xlsx-285genes-Genes_that_were_upregulated_in_male_and_or_female_embryos_of_parental_species
Caption: stage X to the stage XIII/XIV in male and/or female embryos of parental species (**S3 Data**)  List of 285 genes that were upregulated in parental species.(XLSX)  Click here for additional data file
Genes (285): ABCB10 ABCC2 ABCD4 ACOT8 ACSL6 ACTR3B ADAM19 ADORA2B AGPAT2 AKR1D1 ANAPC11 AP3M1 APLNR ARHGAP1 ARHGAP6 ARL10 ARMC1 ARPC1B ASPNAT ASTL ATP10B ATP5MC1 BASP1 BCHE BMPER BRK1 CA9 CACNG5 CAPN11 CCL20 CCNJL CCR7 CD151 CD320 CDPF1 CDX1 CDX2 CEBPB CHRD CISH CLSTN3 CMTM3 CNN1 COQ6 CP CPM CRB2 CREB3L3 CRISPLD1 CTTNBP2NL CWF19L1 DACT1 DAP3 DECR2 DHODH DLL1 DNAJC5G DNPEP DPH5 EDNRB EEF1A1 ELOVL1 ENPP3 FASTKD4 FBXO9 FGG FOXI3 FUT9 GABRD GAPDH GCNT2 GJA1 GMPPB GOT1 GPR155 GPX7 GRHPR HORMAD2 HOXA2 HOXB1 HPS5 HSPBP1 IAH1 ID4 IDUA IFNAR2 IGFBP2 IGSF5 IL10RB IL6 INHA INTS6 IRF2 ITGAV ITGB3 KCNG2 KCNK15 KDR KIAA1143 LAMP1 LANCL2 LGALS1 LGALS3 LIF LIMCH1 LIMK2 LMBR1L LPCAT3 LRP11 LSS LYPD6B LYPLA1 MAP3K14 MAP4K3 MARCHF6 MBTPS2 MCOLN3 MDFIC MDH1 MDH2 MIXL1 MMP9 MOGAT2 MORN4 MOXD1 MRPL2 MRPL21 MRPS21 MSRB1 MSX2 MYB NABP1 NAPRT NDP NDUFA13 NDUFA5 NDUFB1 NDUFB8 NDUFS7 NELL1 NFKBIZ NIP7 NKAIN4 NODAL NOXA1 NRARP NSUN7 NT5DC2 NUDT13 NUP85 OBI1 OPA3 OSTC PAG1 PAOX PAPSS2 PAQR8 PARVB PDGFRB PDP2 PDXK PGAP3 PHB2 PIGK PITX2 PITX3 PKP1 PKP2 PLBD1 PLCXD1 PLPP1 PMP22 POF1B POLR2I POLR3H PPP1R14C PPP1R3D PROCA1 PRSS12 PTAFR PTRHD1 PYCR1 RAB20 RAD51D RASA3 RBKS RECK REEP1 RFC5 RGS9BP RIPK4 RPL10A RPL15 RPL22L1 RPL30 RPL31 RPL36 RPL37 RPL37A RPL39 RPL5 RPL8 RPS10 RPS12 RPS14 RPS15A RPS16 RPS2 RPS20 RPS21 RPS3 RPS6 RPS7 RPSA RTKN S100A16 S1PR1 SACK1B SARM1 SCNN1B SERTM1 SFXN5 SHISAL1 SLC17A6 SLC1A3 SLC22A4 SLC25A1 SLC25A34 SLC25A6 SLC26A9 SLC27A1 SLC2A2 SLC30A4 SLC30A7 SLC35D1 SLC35E3 SLC37A2 SLC37A4 SLC38A9 SLC40A1 SLC41A3 SLC43A2 SLC47A1 SLC5A6 SLC7A3 SLC9A3 SLC9D1 SMPD2 SNTB1 SOCS1 SOCS3 SP5 SPAM1 SQLE SSR2 STK16 STRA6 SYDE2 SYNDIG1L SYPL2 TAAR1 TBXT TGM4 THPO TIMCC TIMM13 TIMM8A TLCD1 TMEM198 TMEM52 TNFRSF6B TOMM7 TRAF2 UBE3D UBTD1 VOPP1 VRTN WNT3A WNT5A WNT5B WNT8A XKR5 XKR7 YKT6 ZNF365
